Paper: PMC8180036
Gene lists read by software from the paper's tables and supplementary files (Rummagene). Names were converted to human gene symbols, whatever the organism studied; row order is not kept.

Column: 13045_2021_Article_1097.nxml--Target
Caption: those targeting several antigens that have not been described in the aforementioned parts (CD38, CD1**2**)  Preclinical antibody–drug conjugates active in animal models of lymphomaCD19CD30CD38CD123CD185CD205HLA-DR
Genes (5): CD19, CD38, CXCR5, IL3RA, TNFRSF8
